Paper: PMC10323902 (part 1 of 2)
Gene lists read by software from the paper's tables and supplementary files (Rummagene). Names were converted to human gene symbols, whatever the organism studied; row order is not kept.

Column: MOL2-17-1419-s002.xlsx-Supplementary_Table_7-Unnamed_28
Caption: To produce the flag fusion protein constructs of matching lncRNA ORFs in Table **S1**  Table S1. The integrated information on 12 filtered peptides and corresponding ORFs and lncRNAs, including differential expression patterns of lncRNAs in 77 TCGA ESCC samples versus 11 normal samples, sequences of peptides and ORFs, and WGCNA modules Table S2. The MS searching parameters against the ESCC MS dataset IPX0002962000 Table S3. The information on putative peptides that were encoded by predicted ORFs of lncRNAs that were related to histological grades in ESCC in the WGCNA analysis and ribosome binding in the SRR1758391 and SRR8550319 datasets Table S4. Mass spectrometry‐identified peptide fragments that might be encoded by lncRNAs that were related to histological grades in ESCC in the WGCNA analysis and ribosome binding in the SRR1758391 and SRR8550319 datasets Table S5. The information on putative peptides that were encoded by predicted ORFs of lncRNAs that were related to TNM stages in ESCC in the WGCNA analysis and ribosome binding in the SRR1758391 and SRR8550319 datasets Table S6. Mass spectrometry‐identified peptide fragments that might be encoded by lncRNAs that were related to TNM stages in ESCC in the WGCNA analysis and ribosome binding in the SRR1758391 and SRR8550319 datasets Table S7. The information on MS‐identified proteins that could interact with KDM4A‐AS1‐encoded peptide  Click here for additional data file
Genes (2236): AAAS, AAMP, AARS1, AARS2, AASDHPPT, AASS, ABCB10, ABCB7, ABCD3, ABCE1, ABCF2, ABHD10, ABHD12, ABT1, ACAA2, ACAD10, ACAD11, ACAD8, ACAD9, ACADM, ACADSB, ACADVL, ACAT1, ACD, ACIN1, ACLY, ACO2, ACOT1, ACOT13, ACOT7, ACOT8, ACOT9, ACOX1, ACP1, ACSL1, ACSL3, ACSL4, ACTB, ACTBL2, ACTG2, ACTL6A, ACTR1A, ACTR1B, ACTR6, ADAR, ADD1, ADD3, ADNP, ADRM1, ADSL, AFF4, AFG2A, AFG3L2, AGPS, AHCTF1, AHCY, AHCYL1, AHSA1, AIFM1, AIMP1, AK1, AK2, AK4, AKAP12, AKAP17A, AKAP8, AKAP8L, AKR1A1, AKR1B1, AKR1E2, AKR7A2, ALB, ALDH18A1, ALDH1B1, ALDH1L1, ALDH2, ALDH3A2, ALDH4A1, ALDH5A1, ALDH6A1, ALDH7A1, ALDH9A1, ALDOA, ALDOC, ALG5, ALKBH5, AMOT, ANAPC1, ANAPC10, ANAPC5, ANAPC7, ANKZF1, ANLN, ANO10, ANP32B, ANP32E, ANXA2, ANXA5, ANXA7, AP2A1, AP2A2, AP2B1, AP2M1, AP3B1, AP3D1, AP3M1, AP3M2, AP3S1, APEX1, API5, APMAP, APOL2, APOOL, APP, APRT, APTX, AQR, ARCN1, ARF3, ARF4, ARF6, ARHGDIA, ARHGEF2, ARID1A, ARID2, ARL1, ARL2, ARL6IP4, ARL8B, ARMCX3, ARPC2, ARPC4, ASNS, ASPH, ATAD2, ATAD2B, ATAD3A, ATAD3B, ATAD5, ATG3, ATIC, ATP12A, ATP1A1, ATP1B1, ATP1B3, ATP2A2, ATP2B1, ATP2B4, ATP5F1A, ATP5F1B, ATP5F1C, ATP5F1D, ATP5ME, ATP5MG, ATP5PB, ATP5PD, ATP5PO, ATP6V0A1, ATP6V1A, ATRX, ATXN2, ATXN2L, AUP1, AURKA, AURKAIP1, AURKB, AZIN2, B3GALT6, B3GAT3, BAG2, BANF1, BARD1, BAZ1A, BAZ1B, BAZ2A, BBX, BCAP31, BCKDHA, BCKDK, BCL11A, BCLAF1, BCOR, BLM, BLVRB, BMS1, BPNT1, BPTF, BRD1, BRD3, BRD4, BRI3BP, BRIX1, BRPF1, BSG, BUB3, BUD13, BYSL, BZW1, C11orf98, C12orf43, C18orf21, C19orf47, C1QBP, C1orf174, C1orf35, C5orf24, C6orf120, C8orf33, CA2, CAAP1, CACYBP, CAD, CALD1, CALM3, CALML5, CALR, CALU, CAMK2D, CAMK2G, CAND1, CAPRIN1, CAPZA1, CAPZB, CASK, CBR1, CBX1, CBX2, CBX3, CBX4, CBX5, CBX8, CCAR2, CCDC12, CCDC124, CCDC137, CCDC47, CCDC51, CCDC59, CCDC71L, CCDC86, CCNB1, CCT2, CCT3, CCT4, CCT5, CCT6A, CCT7, CCT8, CDC23, CDC27, CDC37, CDC40, CDC5L, CDC73, CDCA2, CDCA5, CDCA8, CDIPT, CDK1, CDK11A, CDK2, CDK5, CDK5RAP1, CDK9, CDKN2A, CDKN2AIP, CDS2, CDYL, CEBPZ, CECR2, CELF1, CENPA, CENPB, CENPC, CENPF, CENPH, CENPI, CENPL, CENPN, CENPP, CENPT, CENPU, CENPV, CEP250, CEP55, CERS2, CETN2, CETN3, CFAP20, CFL1, CGGBP1, CHAF1A, CHAF1B, CHAMP1, CHCHD1, CHCHD3, CHCHD6, CHD1, CHD1L, CHD2, CHD4, CHD7, CHD8, CHDH, CHERP, CHLSN, CHMP4B, CHTOP, CIRBP, CISD1, CISD2, CIT, CIZ1, CKAP2, CKAP4, CKAP5, CKB, CLASP2, CLASRP, CLCN7, CLK4, CLN6, CLNS1A, CLPB, CLPP, CLPX, CLTA, CLTC, CLU, CMAS, CMSS1, CNIH4, CNP, CNPY2, COA7, COIL, COL14A1, COLGALT1, COMT, COPA, COPB2, COPG1, COQ5, COQ8A, CORO1C, COX15, COX4I1, COX5A, COXFA4, CPNE1, CPNE2, CPNE3, CPOX, CPS1, CPSF2, CPSF3, CPSF4, CPSF6, CPSF7, CPT1A, CPT2, CPVL, CRABP2, CREB1, CRNKL1, CRYZ, CS, CSDE1, CSE1L, CSK, CSNK1A1, CSNK1D, CSNK1E, CSNK1G3, CSNK2A1, CSNK2A2, CSRP2, CSTF1, CSTF2, CSTF3, CT45A10, CTBP1, CTBP2, CTCF, CTDSPL2, CTNNA1, CTNND1, CTPS1, CTR9, CTSC, CUL1, CUL4B, CUX1, CWC22, CWF19L1, CXCR4, CYB5R3, CYBC1, CYC1, CYCS, CYFIP2, CYP51A1, DAD1, DAP3, DARS1, DARS2, DAZAP1, DBN1, DBR1, DBT, DCAF13, DCAF7, DCAKD, DCD, DCTN1, DCTN2, DCXR, DDB1, DDB2, DDOST, DDX1, DDX10, DDX17, DDX18, DDX19B, DDX20, DDX21, DDX23, DDX28, DDX31, DDX39A, DDX3X, DDX41, DDX42, DDX46, DDX47, DDX49, DDX5, DDX50, DDX54, DDX55, DDX56, DDX6, DECR1, DEK, DENR, DHCR7, DHRS7B, DHTKD1, DHX15, DHX30, DHX33, DHX36, DHX37, DHX8, DHX9, DIAPH1, DIAPH2, DIDO1, DIMT1, DIS3, DKC1, DLAT, DLD, DLG3, DLST, DLX6, DMAC2, DMAP1, DNAH8, DNAJA1, DNAJA2, DNAJB1, DNAJB11, DNAJB12, DNAJB6, DNAJC10, DNAJC11, DNAJC19, DNAJC3, DNAJC7, DNAJC9, DNM2, DNMT1, DNMT3A, DNTTIP1, DNTTIP2, DOCK7, DPM1, DPYSL2, DRAP1, DRG1, DRG2, DSC1, DSC2, DSG1, DSP, DSTN, DTYMK, DVL2, DYNC1H1, DYNC1I2, DYNLL2, EAF1, EARS2, EBF3, EBNA1BP2, ECHDC1, ECHS1, ECI1, ECI2, ECSIT, ECT2, EED, EEF1A1, EEF1A2, EEF1G, EEF2, EFTUD2, EGLN1, EHD4, EHHADH, EHMT1, EIF1AX, EIF2AK2, EIF2B4, EIF2S1, EIF2S2, EIF2S3, EIF3A, EIF3B, EIF3C, EIF3D, EIF3E, EIF3F, EIF3G, EIF3H, EIF3I, EIF3L, EIF3M, EIF4A1, EIF4A2, EIF4A3, EIF4B, EIF4G1, EIF4G2, EIF4H, EIF5B, EIF6, ELAC2, ELAVL1, ELL, EMC1, EMC2, EMC8, EMD, EMG1, ENO1, ENO3, EPB41, EPB41L2, EPB41L3, EPB41L5, EPRS1, ERAL1, ERCC3, ERH, ERLIN1, ERLIN2, ERO1A, ERP29, ESCO1, ESF1, ESYT1, ETF1, ETFA, ETFB, ETHE1, EWSR1, EXD2, EXOC1, EXOSC1, EXOSC10, EXOSC2, EXOSC3, EXOSC4, EXOSC5, EXOSC6, EXOSC7, EXOSC9, EZH2, F5, FAF2, FAHD2A, FAM120A, FAM133B, FAM162A, FAM20B, FANCD2, FANCI, FAR1, FARP2, FARSA, FARSB, FASN, FASTKD1, FASTKD2, FASTKD4, FASTKD5, FAU, FBXL19, FCF1, FDPS, FDX1, FDXR, FECH, FEN1, FH, FHL1, FIP1L1, FKBP3, FKBP4, FKBP8, FLG2, FLNA, FLNB, FLOT2, FLYWCH1, FMC1, FMR1, FNDC3A, FOXC1, FOXRED1, FSAF1, FSCN1, FTSJ3, FUBP1, FUBP3, FUS, FXR1, FXR2, G3BP1, G3BP2, GADD45GIP1, GALK1, GANAB, GAPDH, GAPDHS, GAR1, GARS1, GATAD2A, GATB, GCDH, GCN1, GEMIN2, GEMIN5, GFM1, GFM2, GFPT1, GGH, GIGYF2, GIPC1, GK3, GLA, GLDC, GLE1, GLG1, GLIPR2, GLO1, GLRX3, GLS, GLUD1, GLYR1, GMPPA, GMPS, GNAI2, GNAI3, GNAO1, GNAS, GNB2, GNL2, GNL3, GNL3L, GNS, GOLGA2, GOT2, GPALPP1, GPD1L, GPD2, GPHRB, GPX1, GPX4, GPX8, GRHPR, GRPEL1, GRPEL2, GRSF1, GRWD1, GSK3B, GSPT1, GSR, GSTK1, GSTP1, GTF2B, GTF2F1, GTF2F2, GTF2H3, GTF2I, GTF3C1, GTF3C2, GTF3C3, GTF3C4, GTF3C5, GTPBP1, GTPBP10, GTPBP4, GTPBP6, GTPBP8, GUF1, GYS1, GYS2, H1-0, H1-10, H1-2, H1-3, H1-5, H1-6, H2AC20, H2AC21, H2AX, H2AZ2, H2BC1, H2BC12L, H2BC21, H3-7, HACD3, HACL1, HADH, HADHA, HADHB, HARS2, HAT1, HAUS6, HAX1, HBS1L, HCFC1, HDAC1, HDAC2, HDGFL2, HDGFL3, HDHD5, HDLBP, HEATR1, HEATR3, HEBP1, HELLS, HEXB, HJURP, HK1, HK2, HLTF, HM13, HMG20A, HMGA1, HMGA2, HMGB1, HMGB2, HMGB3, HMGCL, HMGN1, HMGN2, HMGN3, HMGN4, HMGN5, HMGXB4, HMMR, HNRNPA0, HNRNPA1, HNRNPA2B1, HNRNPA3, HNRNPAB, HNRNPC, HNRNPD, HNRNPDL, HNRNPF, HNRNPH2, HNRNPH3, HNRNPK, HNRNPLL, HNRNPM, HNRNPU, HNRNPUL1, HNRNPUL2, HOXB9, HP1BP3, HPRT1, HRNR, HS2ST1, HSD17B10, HSD17B11, HSD17B12, HSD17B4, HSDL1, HSDL2, HSP90AA1, HSP90AB1, HSP90B1, HSPA14, HSPA4, HSPA4L, HSPA5, HSPA8, HSPA9, HSPD1, HSPE1, HSPH1, HTATSF1, HTRA2, IARS1, IARS2, IBA57, IDH1, IDH2, IDH3A, IDH3B, IDH3G, IGF2BP1, IGF2BP2, IGF2BP3, IK, IKBIP, ILF2, ILF3, ILKAP, IMMT, IMP3, IMP4, IMPDH1, IMPDH2, INCENP, ING5, INTS1, INTS12, IPO7, IQGAP1, IRS4, ISCA2, ISG20L2, ISOC1, ISY1, IVD, IWS1, JMJD6, JUN, JUP, KARS1, KAT6A, KAT7, KAT8, KDM1A, KDM1B, KDM2A, KDM2B, KDM4D, KHDRBS1, KHDRBS3, KHSRP, KIF14, KIF18B, KIF20A, KIF20B, KIF22, KIF23, KIF2A, KIF2C, KIF4A, KIF5B, KIFBP, KMT2A, KMT5C, KNOP1, KPNA1, KPNA2, KPNA3, KPNA4, KPNA6, KPNB1, KRAS, KRI1, KRR1, KRT1, KRT10, KRT14, KRT16, KRT17, KRT18, KRT2, KRT35, KRT36, KRT5, KRT6A, KRT6B, KRT74, KRT75, KRT78, KRT8, KRT82, KRT83, KRT85, KRT9, KTN1, L2HGDH, L3MBTL2, L3MBTL3, LACTB, LAMC1, LANCL1, LAP3, LARP1, LARP4, LARP7, LARS1, LARS2, LAS1L, LBR, LDHB, LEMD2, LEMD3, LETM1, LETMD1, LGALS3BP, LIG3, LIMA1, LIMS1, LIN7C, LLPH, LMAN1, LMNA, LMNB1, LMNB2, LNPK, LONP1, LPCAT1, LRIF1, LRPPRC, LRRC40, LRRC47, LRRC59, LRWD1, LSM12, LSM3, LSM8, LUC7L2, LUC7L3, LUZP1, LYAR, LYN, LYRM7, MACROD1, MACROH2A1, MACROH2A2, MAD1L1, MAGED1, MAGED2, MAGOH, MAGT1, MAIP1, MAK16, MANF, MAP1B, MAP2K2, MAP4, MAP4K4, MAPK1, MAPK3, MAPRE1, MARCKSL1, MARK2, MARK3, MARS1, MARS2, MAT2A, MATR3, MAVS, MAZ, MBD1, MBTD1, MCAT, MCCC1, MCCC2, MCM2, MCM3, MCM3AP, MCM4, MCM5, MCM6, MCM7, MCU, MDH1, MDH2, ME2, MEAF6, MECP2, MECR, MED1, MEN1, METAP1, METTL15, METTL17, METTL3, METTL8, MFAP1, MFN2, MGA, MGAT2, MGME1, MGST2, MGST3, MIA3, MICU1, MICU2, MIS18A, MIS18BP1, MITD1, MKI67, MLLT1, MLLT3, MNAT1, MOGS, MORF4L2, MOV10, MPG, MPHOSPH10, MPHOSPH8, MPLKIP, MPRIP, MPST, MRE11, MRI1, MRM2, MRM3, MRPL1, MRPL10, MRPL11, MRPL12, MRPL14, MRPL15, MRPL16, MRPL17, MRPL18, MRPL19, MRPL2, MRPL20, MRPL21, MRPL22, MRPL24, MRPL27, MRPL28, MRPL3, MRPL30, MRPL33, MRPL34, MRPL37, MRPL38, MRPL39, MRPL4, MRPL40, MRPL41, MRPL43, MRPL44, MRPL46, MRPL47, MRPL48, MRPL49, MRPL50, MRPL53, MRPL54, MRPL55, MRPL57, MRPL58, MRPL9, MRPS10, MRPS11, MRPS14, MRPS15, MRPS16, MRPS17, MRPS18A, MRPS2, MRPS21, MRPS22, MRPS23, MRPS24, MRPS25, MRPS26, MRPS27, MRPS28, MRPS30, MRPS31, MRPS34, MRPS35, MRPS5, MRPS7, MRPS9, MRRF, MRS2, MRTO4, MSH2, MSH6, MSL1, MTA1, MTA2, MTA3, MTARC2, MTCH1, MTDH, MTERF4, MTF2, MTFR1, MTFR2, MTHFD1, MTHFD1L, MTHFD2, MTIF2, MTNAP1, MTPAP, MTPN, MTREX, MTRF1, MTX1, MYBBP1A, MYEF2, MYH10, MYH14, MYH9, MYL12B, MYL6, MYO1B, MYO1C, MYO1D, NAA10, NAA15, NACA, NADK2, NAMPT, NANS, NAP1L1, NARS1, NARS2, NASP, NAT10, NAT14, NBN, NCAPD2, NCAPG, NCBP1, NCBP2, NCBP3, NCKAP1, NCLN, NCOA5, NDC1, NDRG1, NDUFA10, NDUFA12, NDUFA13, NDUFA2, NDUFA7, NDUFA9, NDUFAF3, NDUFAF4, NDUFAF7, NDUFB10, NDUFB4, NDUFB5, NDUFS2, NDUFS4, NDUFS5, NDUFS6, NDUFS7, NDUFS8, NDUFV1, NDUFV2, NECAP1, NEMF, NEMP1, NF2, NFIC, NFIX, NFS1, NGDN, NHERF2, NHP2, NIFK, NIP7, NIPBL, NIPSNAP1, NIPSNAP2, NKAP, NKRF, NKTR, NLE1, NLRX1, NME1, NME4, NMT1, NNT, NOA1, NOB1, NOC2L, NOC3L, NOD1, NOL10, NOL11, NOL6, NOL7, NOL8, NOL9, NOLC1, NOM1, NONO, NOP10, NOP14, NOP16, NOP2, NOP53, NOP56, NOP58, NPAT, NPEPPS, NPM1, NPM3, NPTN, NR2F2, NRP1, NSA2, NSD2, NSD3, NSMCE2, NSUN2, NSUN4, NSUN5, NT5C3A, NT5DC2, NTHL1, NTPCR, NUCKS1, NUCLEOLIN, NUDC, NUDT16L1, NUDT21, NUFIP2, NUMA1, NUMB, NUP107, NUP133, NUP153, NUP155, NUP160, NUP188, NUP205, NUP210, NUP214, NUP35, NUP37, NUP42, NUP43, NUP50, NUP54, NUP58, NUP62, NUP85, NUP88, NUP93, NUP98, NUSAP1, NVL, NXF1, OAT, ODF2, OGFOD3, OIP5, OLA1, OMA1, OPA1, ORC1, ORC2, OTUB1, OTUD4, OXA1L, OXNAD1, OXSR1, P3H1, P4HA1, P4HB, PA2G4, PABPC1, PABPC4, PABPN1, PAF1, PAICS, PAK4, PALS1, PALS2, PARP1, PARP2, PARS2, PATL1, PAWR, PBRM1, PBX1, PBX3, PCBP1, PCBP2, PCID2, PCMT1, PCNA, PDCD11, PDCD6IP, PDE12, PDF, PDHA1, PDHB, PDHX, PDIA3, PDIA4, PDIA5, PDIA6, PDK1, PDK3, PDS5A, PDS5B, PEBP1, PECR, PELO, PELP1, PES1, PEX11B, PEX16, PFAS, PFKL, PFKM, PFKP, PFN1, PFN2, PGAM1, PGAM5, PGK1, PGRMC1, PGRMC2, PGS1, PHB1, PHB2, PHC1, PHC2, PHC3, PHF14, PHF2, PHF5A, PHF6, PHF8, PHGDH, PHIP, PIAS1, PIGK, PIGT, PIN4, PINX1, PISD, PITRM1, PKM, PKP2, PLCB3, PLCD3, PLEC, PLG, PLK1, PLOD1, PLOD2, PLOD3, PLPP6, PLRG1, PLS3, PML, PMPCA, PMPCB, PNISR, PNKP, PNN, PNO1, PNPLA6, PNPT1, POGLUT1, POGZ, POLB, POLD1, POLD3, POLDIP2, POLDIP3, POLE3, POLG, POLG2, POLR1A, POLR1B, POLR1C, POLR1D, POLR1E, POLR1F, POLR1G, POLR2B, POLR2C, POLR2E, POLR2F, POLR2H, POLR2L, POLRMT, POM121, POM121C, PON2, POP1, POR, POT1, PPA1, PPA2, PPAN, PPAT, PPHLN1, PPIA, PPIB, PPID, PPIF, PPIG, PPIH, PPM1F, PPM1G, PPP1CA, PPP1CB, PPP1CC, PPP1R12A, PPP2CB, PPP2R1A, PPT1, PRC1, PRDM2, PRDX1, PRDX2, PRDX3, PRDX4, PRDX5, PRDX6, PREB, PRKAG2, PRKAR2A, PRKCSH, PRKDC, PRKRA, PRMT1, PRMT3, PRMT5, PRORP, PRP4K, PRPF19, PRPF3, PRPF38A, PRPF4, PRPF40A, PRPF6, PRPS1, PRRC2C, PRSS3, PSIP1, PSMA1, PSMA4, PSMA5, PSMA6, PSMA7, PSMB5, PSMC1, PSMC2, PSMC3, PSMC5, PSMC6, PSMD1, PSMD11, PSMD12, PSMD13, PSMD14, PSMD2, PSMD3, PSMD4, PSPC1, PTBP1, PTCD1, PTCD3, PTDSS1, PTDSS2, PTGES2, PTGES3, PTGR3, PTMA, PTPN1, PTPRF, PTRH2, PUM1, PUM3, PURA, PURB, PUS1, PUSL1, PWP1, PWP2, PWWP2A, PXMP2, PYCR1, PYCR2, PYGL, PYM1, QARS1, QPCTL, QTRT2, RAB10, RAB11A, RAB13, RAB14, RAB15, RAB18, RAB1A, RAB1B, RAB21, RAB29, RAB2A, RAB2B, RAB30, RAB35, RAB39A, RAB3C, RAB5A, RAB5C, RAB6B, RAB7A, RAB8A, RAB9A, RABL3, RAC1, RACGAP1, RACK1, RAD18, RAD21, RAD23B, RAD50, RADX, RAE1, RAF1, RAI1, RALA, RALB, RALY, RAN, RANBP1, RANBP2, RANGAP1, RAP1B, RAP2C, RARS1, RARS2, RAVER1, RBBP4, RBBP5, RBBP6, RBBP7, RBFA, RBM10, RBM12B, RBM14, RBM15, RBM17, RBM19, RBM22, RBM25, RBM26, RBM27, RBM28, RBM3, RBM33, RBM34, RBM39, RBM4, RBM45, RBM6, RBM8A, RBMS1, RBMX, RBMXL1, RBPJ, RCC1, RCC1L, RCL1, RCN1, RCN2, RCOR1, RCOR2, RCOR3, RDH11, RDH14, RECQL, REEP4, REPIN1, RFC1, RFC2, RFC3, RFC4, RFC5, RHEB, RHOA, RHOG, RHOT1, RHOT2, RIF1, RIOX2, RMDN1, RMDN3, RMP64, RNF169, RNF2, RNMT, RNPS1, RO60, RPA1, RPA2, RPA3, RPF1, RPF2, RPL10, RPL10A, RPL11, RPL12, RPL13, RPL13A, RPL14, RPL15, RPL17, RPL18, RPL18A, RPL19, RPL21, RPL22, RPL22L1, RPL23, RPL23A, RPL24, RPL26, RPL26L1, RPL27, RPL27A, RPL28, RPL29, RPL3, RPL30, RPL31, RPL32, RPL34, RPL35, RPL35A, RPL36, RPL36A, RPL36AL, RPL37A, RPL38, RPL4, RPL5, RPL6, RPL7, RPL7L1, RPL8, RPL9, RPLP0, RPLP2, RPN1, RPN2, RPP30, RPP38, RPP40, RPRD2, RPS10, RPS11, RPS12, RPS13, RPS14, RPS15, RPS15A, RPS16, RPS19, RPS19BP1, RPS2, RPS20, RPS23, RPS24, RPS26, RPS27, RPS27L, RPS28, RPS3, RPS3A, RPS4X, RPS5, RPS6, RPS6KA3, RPS6KB2, RPS7, RPS8, RPSA, RPUSD3, RRAS2, RRBP1, RREB1, RRM1, RRM2, RRP1, RRP12, RRP15, RRP1B, RRP36, RRP7A, RRP8, RRP9, RRS1, RSAD1, RSBN1, RSF1, RSL1D1, RSL24D1, RTCA, RTCB, RTF1, RTN4, RTRAF, RUVBL2, RYBP, SACM1L, SAFB, SAFB2, SAGE1, SAMHD1, SAMM50, SAP18, SAR1A, SAR1B, SARNP, SARS1, SART1, SART3, SATB2, SBDS, SCAF1, SCAF4, SCCPDH, SCD, SCML2, SCO2, SCP2, SCPEP1, SCRIB, SDF2, SDHA, SDHB, SEC11A, SEC13, SEC22B, SEC23A, SEC23B, SEC24C, SEC61A1, SEC63, SEH1L, SELENOH, SENP1, SENP3, SEPTIN2, SEPTIN7, SEPTIN8, SERBP1, SERPINC1, SERPINH1, SET, SF1, SF3A1, SF3A2, SF3A3, SF3B1, SF3B2, SF3B3, SF3B4, SF3B5, SF3B6, SFPQ, SFXN1, SFXN4, SGPL1, SH3BGRL3, SH3GL1, SHMT2, SIN3A, SKIC8, SKP1, SLC12A2, SLC1A5, SLC25A1, SLC25A10, SLC25A11, SLC25A12, SLC25A13, SLC25A14, SLC25A15, SLC25A19, SLC25A20, SLC25A22, SLC25A3, SLC25A32, SLC25A36, SLC25A4, SLC25A5, SLC25A51, SLC25A6, SLC27A4, SLC2A1, SLC30A7, SLC30A9, SLC3A2, SLC7A5, SLIRP, SLTM, SLX9, SMARCA1, SMARCA2, SMARCA4, SMARCA5, SMARCC1, SMARCC2, SMARCD1, SMARCD2, SMARCE1, SMC1A, SMC1B, SMC2, SMC3, SMC4, SMC5, SMC6, SMCHD1, SMNDC1, SMPD4, SMU1, SNAI1, SND1, SNRNP200, SNRNP40, SNRNP70, SNRPA, SNRPA1, SNRPB, SNRPB2, SNRPD1, SNRPD2, SNRPD3, SNRPF, SNTB2, SNU13, SNW1, SNX27, SON, SOX4, SP1, SPATS2, SPATS2L, SPCS2, SPCS3, SPEN, SPIN1, SPIRE1, SPNS1, SPOUT1, SPTAN1, SPTBN1, SPTLC1, SPTLC2, SPTY2D1, SQSTM1, SRBD1, SRCAP, SRFBP1, SRP14, SRP19, SRP54, SRP68, SRP72, SRP9, SRPK1, SRPK2, SRPRA, SRPRB, SRRM1, SRRM2, SRRT, SRSF1, SRSF10, SRSF2, SRSF3, SRSF4, SRSF5, SRSF6, SRSF7, SRSF8, SRSF9, SSB, SSBP3, SSR1, SSR3, SSR4, SSRP1, STAG2, STAU1, STAU2, STEEP1, STIP1, STK26, STK4, STMN1, STOM, STOML2, STON2, STRAP, STRBP, STT3A, STT3B, STUB1, STX5, STXBP3, SUB1, SUCLA2, SUCLG1, SUCLG2, SUGP2, SUGT1, SULT1A1, SUMO1, SUMO3, SUN1, SUN2, SUPT16H, SUPT4H1, SUPT5H, SUPT6H, SUPV3L1, SUV39H1, SUV39H2, SUZ12, SYF2, SYMPK, SYNCRIP, SYNE2, TACO1, TAF1B, TAF1C, TAGLN2, TALDO1, TAMM41, TARDBP, TARS1, TARS2, TASOR, TASOR2, TBC1D10B, TBCB, TBL2, TBL3, TBPL2, TCERG1, TCOF1, TCP1, TDRKH, TEAD1, TECR, TEFM, TERF1, TERF2, TERF2IP, TEX10, TEX264, TFAM, TFB1M, TFB2M, TFG, TFRC, THEM6, THOC1, THOC2, THOC3, THOC5, THOC6, THRAP3, THYN1, TIA1, TIAL1, TIMM17B, TIMM21, TIMM23, TIMM29, TIMM44, TIMM50, TIMMDC1, TIPRL, TJP2, TKT, TMA16, TMCO1, TMED1, TMED10, TMED2, TMED9, TMEM109, TMEM11, TMEM126A, TMEM126B, TMEM160, TMEM165, TMEM177, TMEM201, TMEM205, TMEM209, TMEM214, TMEM223, TMEM237, TMEM43, TMEM65, TMEM97, TMPO, TMT1A, TMX1, TNPO1, TOE1, TOMM22, TOMM34, TOMM40, TOMM70, TOP1, TOP2A, TOP2B, TOP3B, TOR1AIP1, TOR1AIP2, TP53, TP53BP1, TPI1, TPM3, TPM4, TPP1, TPR, TPX2, TRA2A, TRA2B, TRAM1, TRAP1, TRIM28, TRIP12, TRIP13, TRIR, TRMT10C, TRMT112, TRMT1L, TRMT2B, TRMT5, TRMU, TRRAP, TSFM, TSLIG2, TSLIG3A, TSLIG3B, TSPYL1, TSR1, TST, TTF1, TTF2, TTLL12, TUBA1A, TUBB2A, TUBB4A, TUBB6, TUBG1, TUFM, TWNK, TXLNA, TXN, TXNDC17, TXNDC5, U2AF1, U2AF2, U2SURP, UBA1, UBA2, UBA52, UBAC2, UBAP2L, UBE2M, UBR5, UBTF, UBXN1, UFL1, UGDH, UGGT1, UHRF1, UHRF2, UMPS, UNC45A, UNG, UPF1, UPF3B, UQCC2, UQCR10, UQCRC1, UQCRC2, UQCRFS1, UQCRQ, URB1, URB2, USP1, USP10, USP36, USP39, USP7, USP9X, UTP11, UTP14A, UTP15, UTP18, UTP20, UTP23, UTP25, UTP3, UTP6, UTRN, VAPA, VAPB, VAT1, VCP, VDAC1, VDAC2, VDAC3, VEZF1, VIM, VPS35, VPS72, VRK1, VRK3, VWA8, WBP11, WDR1, WDR11, WDR12, WDR18, WDR3, WDR33, WDR36, WDR43, WDR5, WDR55, WDR59, WDR6, WDR70, WDR74, WDR75, WDR76, WDR77, WDR82, WDR89, WIZ, WLS, WRNIP1, XAB2, XIAP, XPC, XPO1, XRCC1, XRCC5, XRCC6, XRN2, YARS1, YARS2, YBX1, YEATS4, YES1, YLPM1, YME1L1, YTHDC2, YTHDF2, YWHAB, YWHAG, YWHAH, YWHAQ, YWHAZ, YY1, ZBTB33, ZC3H11A, ZC3H13, ZC3H14, ZC3H15, ZC3H18, ZC3HAV1, ZC3HC1, ZCCHC10, ZCCHC17, ZCCHC9, ZFR, ZMPSTE24, ZMYM2, ZMYM3, ZMYM4, ZMYND11, ZMYND8, ZNF106, ZNF148, ZNF207, ZNF280C, ZNF281, ZNF292, ZNF326, ZNF346, ZNF362, ZNF384, ZNF512, ZNF512B, ZNF592, ZNF638, ZNF644, ZNF687, ZNF768, ZRANB2
